Paper: PMC11584876
Gene lists read by software from the paper's tables and supplementary files (Rummagene). Names were converted to human gene symbols, whatever the organism studied; row order is not kept.

Column: 41467_2024_54377_MOESM3_ESM.xlsx-Supplementary_Table_3-Unnamed_1
Genes (78): RPL13A, CCT4, TFG, FUS, PDCD6, MYO1E, UBA52, RPS9, MYL6, HNRNPA1, U2AF1L4, HNRNPH2, TUBA1A, GYS1, RPS5, RPS10, DLST, RPS2, SLC3A2, H4C1, FARSA, H2BC21, ATP1A2, ACTB, CAPZA1, LDHAL6B, RAP1B, HNRNPK, YBX1, RPS8, MATR3, YWHAQ, EEF1G, IGF2BP1, TUBB4A, HSPA8, RAN, GAPDH, HNRNPU, DDX3X, MYH10, FLNA, DDX5, C3, MYL9, RPS16, RPL7, EIF4A1, SLC44A2, RPS3A, YWHAZ, YWHAE, MYO1D, RPS18, HNRNPM, MYO6, PARP1, RPS4X, HNRNPH1, MYH9, VCP, ATP5F1B, RAB10, ILF2, LAMP2, LDHA, SNRPB, YWHAG, SERBP1, RPS7, CLTC, LIMA1, RPL27A, KHDRBS1, MCM5, ETFA, NUCLEOLIN, HRNR
